Paper: PMC9847510
Gene lists read by software from the paper's tables and supplementary files (Rummagene). Names were converted to human gene symbols, whatever the organism studied; row order is not kept.

Column: Table1.XLSX-Table_S1-Unnamed_1
Caption: Click here for additional data file
Genes (386): PCBD2, C4A, SULT2B1, PCK2, WFS1, AIFM2, SLC14A1, MRPL16, TXNRD1, GART, AFP, UBA3, MPC2, KRT85, DAPL1, BBOX1, RAB13, PSMF1, MRPL28, GNAI1, CORO2A, MRGPRF, APOB, RELCH, WFDC2, EPCAM, FAM151B, APOA4, TAGLN, USP15, MRPL39, SYNGR2, SAR1A, PIP, PWP1, THAP4, KRT72, TGM1, CTSH, RDH11, APOD, MATN2, USP24, GSTA1, PTGIS, REXO2, CCDC9, HMGCL, PTGES2, HAT1, COQ5, NUDCD3, SNX6, EFR3A, UQCRC2, HMGCS2, NUBP2, GDA, CES1, KRT80, GFM1, ATP6V0A1, FN3KRP, LGALS4, NUDT14, RPL22L1, MRPL9, CNN2, DCN, RDX, HSD17B4, SFXN3, TCAF2, COL1A2, ALCAM, CISD3, COL15A1, MRPS28, COL6A5, MFAP5, TRAP1, CDK6, ECHDC1, TPP2, FAM168A, PPP2R5E, MRPL3, BNIP1, IGL, GPT, IFFO2, ACADVL, FMO2, HTRA2, MAB21L4, ADPRS, DHX36, CD109, PTMA, ENOPH1, CCDC91, MYL9, ASPA, TSTD1, PDCD4, CNFN, XYLB, TNK1, EPB41L1, LMO4, GSTT1, QDPR, LETM1, FHL2, PLEKHA5, PFKP, YWHAH, BROX, ACTN1, EIF2AK2, TMCO1, F3, FGFBP1, SERPINA5, ATP5ME, LYZ, IQUB, STK38L, MRPL12, MYADM, COQ7, CAT, HBB, PPIC, GADD45GIP1, DUT, PITHD1, GOLM2, CA8, RAB3GAP1, IMMT, HRG, GPX7, AKR1C4, CASP1, MRPS34, SCAMP1, GIPC1, CYP2W1, ASRGL1, HBS1L, P4HA2, SURF6, WNK2, BST1, EMC1, TCOF1, LCP1, SEC24D, SNRPF, KCTD12, JPT2, LGMN, RCN3, MRPL30, FARP1, SHMT2, PPIP5K2, WDR11, GATAD2A, ABCC3, SMTNL2, AFAP1L2, ARG1, SMPDL3B, KRT75, SLC9A3, COX7C, TMSB15A, NAGA, RIOX1, ISG15, DPT, COL1A1, USO1, FMO5, RNF181, GSTK1, APOO, DERL2, PAOX, RBM47, SEPTIN5, GPX3, SERPINA1, FECH, SKIC2, LRRC1, CNN1, CUL2, SMYD5, CFD, SNRPE, ACSF3, FAM114A2, CRNN, PXN, USP8, OGN, SLC25A12, MYH6, GSTA2, TJP2, GGH, PPIF, UGT1A1, FUCA2, IL36A, LUM, THBS1, KRT15, LTV1, HEBP2, LBP, PRKAG1, TNXB, DPAGT1, ME2, FHL3, PIP4P1, PARD3, LYPD5, CAB39L, SDC2, PRSS27, NPC1, OLFML1, KLK10, PYCARD, NCLN, H6PD, RBP2, CDK1, CELSR1, NUCKS1, MIDEAS, GCAT, L2HGDH, CRABP2, ALOX15B, STAB1, LYAR, DCXR, HGFAC, ACOT9, BGN, THEM6, PDIA5, UGT2A1, GGA1, ASPN, TST, SART3, BNIP3, TGM5, BSG, SMARCE1, RMDN1, FMOD, CP, SLC25A5, PTCD3, LACTB, B2M, CD44, UACA, FTH1, PERP, LXN, SLC44A1, TGM3, ZC3HAV1L, RRP9, MRPL17, THBS4, SERPINA6, UBFD1, ACOT2, PNN, APOL1, IL36RN, EPHX2, GUSB, CYGB, PIGU, KRT7, FABP4, TINAGL1, RNF126, CPSF6, HPX, CAVIN2, KRT6A, PRKCG, MRPL15, MRPS27, MRPS7, MYO1E, MFGE8, GALNT1, DDX21, ISOC1, DNASE2, CD163, ENDOD1, P3H1, LOX, PPP2R1B, CORO1A, HP, UBA7, PDE12, CALU, A2M, AIF1L, ARHGDIB, CHP1, MRPS16, SCEL, GEMIN5, CASTOR1, MUC4, ADAMTSL5, CAPG, IVL, KRT13, C1S, KRT4, GJB2, BDH1, TMT1A, PSMB9, GLUL, MRPS2, SPR, NDUFA6, GORASP2, RPTN, MYH10, PGLYRP1, NUBP1, ACADS, CERS2, APOA1, NOLC1, FMO3, PAPSS2, GPAA1, ZNF512, DNPH1, PCBD1, ATP5PO, GMFG, AHSG, PSPC1, FETUB, MRPL4, COPS5, TMEM40, MRPS23, COX6B1, MRPL47, MAGT1, MAPT, VANGL2, PADI1, AKAP12, TMEM70, CBS, PAPSS1, KRT6C, NAXD, S100A14, MRPS22, KRT17, STARD10

Column: Table1.XLSX-Table_S2-Unnamed_1
Caption: Click here for additional data file
Genes (129): ZBTB7B, IFI44L, RBPJ, GMFG, CCN3, CCS, POSTN, METTL27, LUM, MRPL50, PIP4K2C, RARRES2, CNRIP1, ASPN, CST6, HMGCS2, NFIA, LOX, CFD, B3GLCT, EPB41L3, NPNT, PODN, TPSAB1, BAK1, SERPINA5, SPTAN1, PCBD1, GGA1, PAK6, PTGES, HMGN3, OLFML1, DCN, OGN, ZPR1, RCN2, PITX1, CRELD2, YWHAH, CAP2, NUCKS1, S100A7, NDRG2, LGALS4, CMC2, MATK, FABP4, EMILIN3, CASP1, TNXB, ATG4B, BST1, DSG1, RRM2, MYH6, PCOLCE, GLYCTK, TOP2B, GSTA1, ZNF512, HMGN1, ADD3, UACA, COL5A2, STAT5A, DUT, RPL22L1, PDIA5, KYAT1, SLC14A1, HMGN2, PRSS27, SCGB1C1, MIEN1, CDH13, CAVIN2, PRKACA, COL1A1, HTRA2, PYCARD, TGM2, GEMIN5, MAOB, NQO2, COPG2, CC2D1B, ACOT8, TCOF1, WDR11, PRDX6, PLOD3, HARS1, PSPH, BGN, PCYT2, ABO, NRM, COL4A6, FAH, PNN, TNK1, DPT, SART3, RMDN1, KPNA2, CISD3, KRT4, TJP2, EPHA4, TOM1L2, GLUL, ERGIC1, KRT10, ANXA9, GM2A, SRC, BET1, CA3, RRP12, COL1A2, ALCAM, POMP, CPTP, CAVIN3, KLK10, COQ7, UPP1, APOL1

Column: Table1.XLSX-Table_S3-Unnamed_1
Caption: Click here for additional data file
Genes (23): ACOT7, CHMP4A, EHHADH, ACOT9, PADI1, TUFT1, PLG, LSM1, SMPDL3B, SNW1, OPA3, VPS33A, LY6D, GTF2F2, LBP, SSRP1, ARGLU1, RRP9, GSK3B, RCOR1, S100A9, RIPOR1, TGM3
